Paper: PMC5595686
Gene lists read by software from the paper's tables and supplementary files (Rummagene). Names were converted to human gene symbols, whatever the organism studied; row order is not kept.

Column: ACEL-16-1016-s002.docx-2-Gene
Caption: strength (P‐values) and odds ratios (ORs) for association of each SNP with longevity (Table **S1**)  Table S1. FOXO3 SNPs evaluated in this study. Table S2. Transcription factors modified by variants. Table S3. Expression patterns of longevity‐associated transcription factors. Table S4. Genes on chromosome 6q21. Table S5. Expression patterns of genes on chromosome 6q21. Table S6. Published GWAS results for chromosome 6q21. Table S7. Amplification and sequencing primers  Click here for additional data file
Genes (47): ZBTB24 SMPD2 PDSS2 RPF2 AMD1 SEC63 FIG4 HACE1 CDK19 CDC40 NR2E1 SESN1 POPDC3 LAMA4 QRSL1 AK9 POPDC1 CEP57L1 DDO OSTM1 RTN4IP1 GTF3C6 CCN6 SCML4 TUBE1 FYN METTL24 PPIL6 SOBP AFG1L MTRES1 CD164 SNX3 PREP ARMC2 WASF1 BEND3 SLC16A10 FOXO3 MICAL1 TRAF3IP2 GPR6 PRDM1 SLC22A16 LIN28B ATG5 REV3L

Column: ACEL-16-1016-s002.docx-3-Gene
Genes (16): SLC16A10 PRDM1 LIN28B TRAF3IP2 FOXO3 SOBP SESN1 FIG4 FYN DDO ARMC2 PPIL6 METTL24 REV3L SLC22A10 HACE1
